Paper: PMC4261936
Gene lists read by software from the paper's tables and supplementary files (Rummagene). Names were converted to human gene symbols, whatever the organism studied; row order is not kept.

Column: pr500835w.nxml--gene
Caption: monkey no. 2, the right atrium protein profiling was performed only for monkeys 1, **3**  Proteins Changed >1.5-Fold in Cynomolgus Macaque Right Atrium 3 Days after Isoproterenol TreatmentNPPACLIC4TPM2HADHBUQCRC1Tpm1TNNT2ATP5DATP5C1PYGBATP5BATP5J2ATP5F1C14orf2TNNI3CACNA2D2MYH6MYL4COX5ACYC1TNNC1SLC25A4
Genes (21): NPPA, COX5A, TPM2, ATP5F1C, MYH6, PYGB, HADHB, TNNC1, ATP5F1B, CLIC4, UQCRC1, TNNT2, TNNI3, MYL4, CACNA2D2, SLC25A4, CYC1, ATP5F1D, ATP5MJ, ATP5PB, ATP5MF
